Paper: PMC11317256
Gene lists read by software from the paper's tables and supplementary files (Rummagene). Names were converted to human gene symbols, whatever the organism studied; row order is not kept.

Column: Table1.xlsx-Table_S2-Unnamed_2
Genes (132): PCK2, SLC25A44, ACACA, MSRA, CPT1C, CCDC127, MPV17L2, TRUB2, NT5DC3, ISCA1, DNAJC11, TRAP1, FARS2, SND1, MRPS24, PDK4, PPIF, ATPAF1, D2HGDH, PHYH, RHOT2, SLC25A48, NDUFAF4, MRPS10, NDUFA13, PLD6, DMPK, CARS2, TOMM5, MCAT, SCP2, NME4, THG1L, ACOT7, ME3, SCO2, ABHD10, DLD, MRPS11, SDHAF1, PIF1, C8orf82, METAP1D, ACADS, MTHFD1L, TOP1MT, MRPL55, NDUFA7, HMGCL, GUK1, AGXT, BOLA3, CHCHD2, GLOD4, RFK, TMEM177, COMTD1, TIMM44, PRELID2, LETMD1, NDUFAF1, SLC25A28, MTG1, BDH1, ACOT2, ACAD8, PDE12, DNLZ, MRPL10, AKAP1, NUDT13, MRPL48, MRPL23, SLC25A25, PDHB, MRPS15, NDUFV2, ECI1, ARF5, SPG7, TSPO, PGS1, NTHL1, EXOG, TARS2, AGPAT4, PDF, HADHB, NSUN2, IBA57, BCKDK, MRPL28, MMAB, ACSL6, MRPS18A, CLPB, GPX4, PGAM5, IDI1, MCCD1, PARK7, TK2, ACAT1, RARS2, MRPL37, ALDH5A1, ECI2, ACCS, COX7B2, SPRYD4, COX19, IMMT, SLC25A10, C1QBP, MTCH1, ALDH7A1, HIBADH, CPT1B, HAGH, PC, VARS2, BCL2L11, BCL2, ETFA, MRPL36, ISCA2, ALDH4A1, BCO2, ECHDC2, NLN, HADHA, SLC25A34

Column: Table1.xlsx-Table_S3-Unnamed_2
Genes (159): ATAD1, SIRT4, ECH1, LETMD1, MRPS23, CBR4, TAMM41, FXN, AKAP10, COQ10A, PIF1, TIMM50, THEM4, NDUFA6, ECHDC1, PARK7, UQCRB, SARDH, GTPBP3, HADHA, ACSM5, CCDC127, OGDHL, TIMMDC1, SLC25A18, PDK4, PRDX2, NIT1, CLPP, MISO1, SLC25A15, CASP9, LETM2, ACAD8, SLC25A47, SPATA20, ALKBH7, FIS1, TOP1MT, BCL2L11, TRAP1, LYRM7, OXCT1, UQCR11, TOMM6, PGAM5, MACROD1, MCL1, RPIA, TIMM13, MGST1, CS, MCCC2, HAGH, MRPS6, SLC25A42, MOCS1, SDHAF1, MRPL34, TEFM, PRELID1, IDH2, NIT2, ECHDC2, SPG7, ACOT11, MRPL17, RARS2, MRPL23, HTATIP2, SLC25A40, GDAP1, NSUN2, ACADVL, FECH, NTHL1, HEBP1, PPM1K, GADD45GIP1, GRPEL2, NBR1, VARS2, FAM162A, MTFMT, PDE2A, MDH2, DNAJC30, DNAJC4, MRM1, CYP11B2, MRPL43, COQ5, PCK2, PXMP4, SLC25A30, POLRMT, DNAJC11, RTN4IP1, PPIF, SLC25A37, CHCHD1, PICK1, EPHX2, OMA1, ISCA1, SPHKAP, AIFM2, IBA57, ALDH5A1, NDUFS5, MRPL10, MRPL36, DHX30, TK2, CARS2, NFU1, DCAKD, PRDX5, PDHA2, ADCK2, SUOX, OXNAD1, UCP3, TXNRD1, TRMU, FASTK, HIBADH, ACSL6, NME4, CPT1B, ADCY10, SLC25A16, MRPL55, C2orf69, SPATA19, GPX4, MTCH1, POLDIP2, GATM, BIK, NME6, GUK1, SLC25A34, BDH1, STYXL1, CYP11B1, SCO2, TSFM, DMPK, LDHD, SLC25A4, ECI1, NUDT13, CYP27A1, ACSS3, RHOT2, BCL2, MIMS2, SDR39U1

Column: Table1.xlsx-Table_S8-Table_S8_Association_of_tissue-specific_mitochondria-related_genes_expression_with_atrial_fibrillation
Genes (37): NSUN2, COX11, NME6, DHODH, MRPS30, NUDT13, STX17, DCAKD, NDUFS5, MRPS16, SDHA, TIMCC, MECR, PNPO, HIBADH, SURF1, ECH1, TRAP1, NDUFV3, STYXL1, ATPAF2, SLC25A26, CARS2, NDUFAB1, ABCB8, VARS2, PIF1, NDUFAF5, TSFM, MRPS27, LETMD1, NME4, OXCT1, FASTK, MTFP1, PCCB, MRPL43
